Paper: PMC11809447
Source: Rummagene, which extracts columns of genes from supplementary tables. Genes are given as human symbols even where the study used another organism, and not in the table's order.

Column: iovs-66-2-23.nxml-Table_1-Gene
Genes (6): DOCK6, FZD4, KIF11, LRP5, NDP, TSPAN12

Column: iovs-66-2-23.nxml-Table_2-Gene
Genes (5): DOCK6, FZD4, KIF11, LAMA1, LRP5

Column: iovs-66-2-23_s001.pdf-0-Gene
Genes (18): ARHGAP31, COL9A1, CTNNA1, CTNND1, DLG1, DOCK6, FZD4, ILK, JAG1, KIF11, LAMA1, LRP5, LRP6, NOTCH1, RCBTB1, TSPAN12, TUBGCP4, TUBGCP6
